Paper: PMC7768029
Source: Rummagene, which extracts columns of genes from supplementary tables. Genes are given as human symbols even where the study used another organism, and not in the table's order.

Column: fonc-10-582546.nxml--GeneSymbol
Caption: than in the Poor group; however, the difference was not statistically significant. See in **Table 2**  The difference of somatic mutational gene frequency between Good and Poor EC patientsPTENPIK3CACTNNB1ARID1ATP53SOX17
Genes (6): ARID1A CTNNB1 PIK3CA PTEN SOX17 TP53

Column: DataSheet_1.docx-0-Gene
Caption: pairs and gene panels for EC/AH or OC for cSMART analysis are listed in **Supplementary Material 1**  Click here for additional data file
Genes (122): ACVR1B ACVR2A AJUBA AKT1 APC AR ARHGAP35 ARID1A ARID5B ASXL1 ATM ATR ATRX AXIN2 B4GALT3 BAP1 BRAF BRCA1 BRCA2 CBFB CCND1 CDH1 CDK12 CDKN1A CDKN1B CDKN2A CDKN2C CEBPA CHEK2 CTCF CTNNB1 DNMT3A EGFR EGR3 EIF4A2 ELF3 EP300 EPHA3 EPHB6 EPPK1 ERBB4 ERCC2 EZH2 FBXW7 FGFR2 FGFR3 FLT3 FOXA1 FOXA2 GATA3 H1-2 H2BC5 H3-5 HGF IDH1 IDH2 KDM5C KDM6A KEAP1 KIT KMT2C KRAS LIFR LRRK2 MAP2K4 MAP3K1 MAPK8IP1 MECOM MTOR NAV3 NCOR1 NF1 NFE2L2 NFE2L3 NOTCH1 NPM1 NRAS NSD1 PBRM1 PCBP1 PDGFRA PHF6 PIK3CA PIK3CG PIK3R1 POLQ PPP2R1A PRX PTEN PTPN11 RAD21 RB1 RPL22 RPL5 RUNX1 SETBP1 SETD2 SF3B1 SIN3A SMAD2 SMAD4 SMC1A SMC3 SOX17 SOX9 SPOP STAG2 STK11 TAF1 TBL1XR1 TBX3 TET2 TGFBR2 TLR4 TP53 TSHZ2 TSHZ3 U2AF1 USP9X VEZF1 VHL WT1

Column: DataSheet_1.docx-3-Gene
Caption: pairs and gene panels for EC/AH or OC for cSMART analysis are listed in **Supplementary Material 1**  Click here for additional data file
Genes (5): ARID1A PIK3R1 PTEN SOX17 TP53

Column: DataSheet_1.docx-4-Gene
Caption: pairs and gene panels for EC/AH or OC for cSMART analysis are listed in **Supplementary Material 1**  Click here for additional data file
Genes (8): ARHGAP35 ARID1A BRCA1 EGFR LRRK2 PIK3CA RAD21 TP53
